Gene lists read by software from the paper's tables and supplementary files (Rummagene). Names were converted to human gene symbols, whatever the organism studied; row order is not kept.

Genes (18): PARP11 ART4 PARP2 PARP10 PARP4 TIPARP PARP14 PARP6 PARP8 PARP15 PARP3 PARP9 PARP1 PARP16 PARP12 ART5 ZC3HAV1 ART3
Column: 41420_2024_Article_1994.nxml-Table_1-Name

Genes (10): PARP1 PARP6 PARP8 PARP12 PARP3 PARP11 PARP10 PARP4 PARP2 PARP16
Column: 41420_2024_Article_1994.nxml-Table_1-Alternative_name

Genes (9): PARP6 PARP3 PARP9 TIPARP PARP14 PARP11 PARP12 PARP10 PARP16
Column: 41420_2024_Article_1994.nxml-Table_3-MART

Paper: PMC11088682
